Paper: PMC4877707
Source: Rummagene, which extracts columns of genes from supplementary tables. Genes are given as human symbols even where the study used another organism, and not in the table's order.

Column: srep26500.nxml--Symbol
Caption: of 11 was found to be significantly altered following administration of the dietary supplement (**Table 6**)  Transcriptional regulation of oxidative stress-related genes in dog lymphocytesCYBBDUSP1GSRUCP2VIMPATOX1CCL5EPXMPV17PRNPSOD3
Genes (81): CAT PRDX4 MGST3 FTH1 SCARA3 MPO SELENOP LPO PRDX6 PRDX3 TPO NUDT1 NOX4 GPX5 GCLC DUOX2 SFTPD CCS GSTZ1 ALB PNKP KRT1 TXNRD2 AOX1 NOX5 PXDNL PRDX5 GCLM DUSP1 UCP2 GSR SOD2 CCL5 PTGS1 STK25 DHCR24 SRXN1 GSS PREX1 TXNIP FOXM1 MB GTF2I HMOX1 EPX GPX3 TXNRD1 OXR1 CYBA APOE ALOX12 CYGB NCF2 PRDX1 SOD3 ATOX1 SQSTM1 PRNP GPX7 NQO1 TXNRD3 EPHX2 MPV17 NCF1 PDLIM1 PTGS2 SELENOS SIRT2 GPX6 SOD1 OXSR1 DUOX1 GPX8 GPX2 PRDX2 GSTP1 NOS2 BNIP3L GPX1 TTN CYBB

Column: srep26500.nxml--Gene
Genes (11): MPV17 CCL5 SELENOS EPX DUSP1 CYBB ATOX1 UCP2 PRNP GSR SOD3
